Paper: PMC4852297
Source: Rummagene, which extracts columns of genes from supplementary tables. Genes are given as human symbols even where the study used another organism, and not in the table's order.

Column: fpsyg-07-00596.nxml--Electrodes
Caption: Table **1**  Interaction effects between difference wave (SEX-MINUS-SPORT wave, LOVE-MINUS-FRIEND wave) and adult attachment on N1, N2, and positive slow wave (PSW) per electrodeF3FZF4C3CZC4P3PZP4
Genes (5): C3 C4A F3 PROZ SLC10A4
